Paper: PMC8555003
Source: Rummagene, which extracts columns of genes from supplementary tables. Genes are given as human symbols even where the study used another organism, and not in the table's order.

Column: 12864_2021_7880_MOESM5_ESM.xlsx-Sheet1-Hugo_Symbol
Caption: Normal human colon cell line CCD-18Co (BNCC3377**2**)  Additional file 5: Table S2. Mutation landscape of colon cancer cell SW480
Genes (711): AASDH, ABCA4, ABCB6, ABT1, ACE2, ACOD1, ACSL6, ACTL9, ACTN1, ADAM12, ADAM32, ADAMTS17, ADAMTS7, ADCY1, ADCY2, ADGRA2, ADGRF4, ADGRV1, ADNP, ADRB3, AGBL1, AGER, AGK, AGMO, AHNAK2, AKAP6, AKAP9, ALDH1L1, ALOX15, ALOXE3, ANK3, ANKMY1, ANKRD17, ANKRD33B, ANO8, APC, APMAP, APOL4, ARAP1, ARF1, ARFGEF1, ARHGAP22, ARHGAP4, ARHGEF5, ATG2B, ATM, ATP10A, ATP12A, ATP1A1, ATP2A3, ATP6V0C, AUTS2, AVP, B4GALNT1, BBS12, BBS7, BEND7, BHLHE23, BMP3, BTBD1, BTNL9, C10orf67, C12orf60, C1QA, C1QTNF9, C1orf94, C2CD4C, C5, C5orf58, C6orf118, CABLES2, CACNA1A, CACNA1G, CAD, CADM1, CARMIL3, CASP5, CBS, CCDC179, CCDC7, CCDC93, CCKBR, CD163L1, CD8B, CDC42BPA, CDH3, CDK5RAP2, CDR2L, CEACAM18, CENPP, CENPU, CEP104, CEP350, CEP76, CERS4, CETN1, CFAP65, CGAS, CHD6, CHD9, CHGB, CHPF2, CHST12, CHST3, CHSY3, CLASP2, CLCA1, CLIP2, CMYA5, CNBD2, CNOT6, COL12A1, COL21A1, COL23A1, COL25A1, COL3A1, COL6A1, COL6A3, COL9A2, COPE, CPEB3, CR2, CRAT, CSF2RB, CSHL1, CSMD1, CSNK1G3, CTCFL, CTRB1, CUX2, CYP11B1, DAAM1, DAW1, DBF4, DBNDD1, DCLK3, DDX1, DDX18, DDX28, DEMA1, DEPDC1, DIAPH3, DLG5, DMD, DNAH1, DNAH11, DNAH5, DNAH8, DNAH9, DNAJB12, DNASE1L2, DNPEP, DOCK2, DOK2, DOK5, DOP1B, DRC7, DSTYK, DUSP12, ECE1, ECHS1, ECM1, EDC3, EFCAB5, EFR3A, EHD2, EHD4, ELMO1, ELMOD2, ENTREP1, EPB41L3, EPHA8, EPHB3, EPS15, EPX, EPYC, ERBB2, ERICH2, ESF1, ESR2, EVI2A, EXOC1, EYS, EZHIP, FAM135A, FAM180A, FAM47C, FARP2, FBN2, FBRSL1, FBXL8, FBXO24, FCGBP, FCRL3, FDFT1, FFAR4, FGF18, FGF6, FHIP2B, FIBIN, FLT4, FMN2, FNDC3B, FOCAD, FOLH1, FOXF2, FOXJ2, FOXN3, FRAT1, FREM2, FRMPD1, FRMPD4, FRYL, FSCN2, FSIP2, FSTL4, FZD5, GABBR1, GABRA2, GALNT9, GBP3, GEN1, GGT1, GIMAP4, GJD2, GK2, GLDC, GLI3, GLYATL1, GNAL, GOLGA6L10, GOLGA8Q, GOLPH3, GPRC5C, GRAMD1B, GREB1L, GRHL2, GRID2, GRIK4, GRIN1, HBS1L, HCN4, HEATR9, HES4, HOXA10, HOXA5, HOXB5, HSPA9, HTR1F, HTR5A, HTT, HYDIN, IAPP, IARS1, IFI16, IGSF22, IKBKB, IL17RC, IL1RAP, ING3, INO80E, INSYN2B, INTS4, INTS8, IQCJ-SCHIP1, IRAG2, ISG15, ISLR2, ITGB5, ITPKC, ITPR2, ITSN2, JAKMIP2, KANSL1L, KATNAL1, KCNAB1, KCND1, KCNH2, KCNH7, KCNQ3, KCNQ4, KDM3B, KIAA0753, KIAA0825, KIF12, KIF26A, KIF4B, KIFBP, KIR3DL3, KLF12, KLHL41, KPRP, KRAS, KRT26, KRT82, KRTAP10-5, KRTAP29-1, LAMA5, LARGE2, LARS1, LDLRAP1, LGALS3BP, LGALS9, LGI2, LMOD2, LMX1B, LPIN3, LRFN5, LRIG3, LRIT2, LRP1B, LRP2, LRRC1, LRRK1, LRRK2, LSM11, LVRN, LY75, LYRM2, MAB21L3, MAG, MAGEB10, MAGEB5, MAGI2, MAP1B, MAP3K21, MAPKAP1, MARCHF4, MBOAT7, MCM2, MED30, MEIS3, MEOX1, MEP1A, MGAT4A, MICALL2, MLLT3, MMAB, MNS1, MPPED1, MROH2B, MSMB, MSR1, MTCL3, MTMR12, MTMR2, MTUS2, MUC16, MUC17, MUC4, MYB, MYBPC2, MYH11, MYO15A, MYO18B, MYO19, MYO1B, MYO9A, MYOZ3, NAA15, NAV2, NBEAL2, NCAM1, NEB, NECTIN2, NEK6, NKD1, NKX1-2, NKX6-2, NLGN4X, NLRP13, NLRP2, NMRAL1, NOP53, NOX4, NPAP1, NPC1, NPSR1, NR4A2, NRDC, NRDE2, NRXN2, NSD1, NT5C1B, NT5DC2, NWD2, NXPH1, NYAP1, NYAP2, NYNRIN, NYX, OAS3, OBSCN, ODAD1, ODAD2, OGG1, OMA1, ONECUT2, OR10H1, OR1S1, OR2A2, OR2A4, OR2AK2, OR2L3, OR2T11, OR4N2, OR51A7, OR51F2, OR6Y1, OR7C1, ORM2, OSBP2, OTOP3, OVCA2, PAIP2B, PAQR6, PCDH10, PCDHA10, PCDHA12, PCDHB10, PCDHGA1, PCDHGC3, PCDHGC4, PCLO, PCSK1, PDE3B, PEG3, PELP1, PHETA1, PHEX, PIGB, PIGO, PIKFYVE, PIWIL2, PKD1, PKDREJ, PKHD1L1, PLEKHG4, PLEKHG4B, PLSCR4, PMEL, POLD1, POLH, POU2F2, POU6F1, POU6F2, PPARD, PPIE, PPP1R37, PREX1, PRG4, PRKAR2A, PRODH2, PROKR1, PRPF31, PRPF40A, PRR23A, PRRC2B, PRRT3, PRTN3, PSG1, PSME4, PTCD1, PTGDS, PTPN1, PTPN13, PTX3, PURG, PUS7, RAB38, RAB5B, RABGEF1, RABL2B, RACGAP1, RAET1E, RALGAPA1, RALGAPB, RAPGEF1, RAPGEF5, RAPH1, RASGRF1, RBFOX2, RBM44, RBMXL2, REEP3, REXO1, RFPL3, RFX2, RGS3, RGS6, RHPN2, RIMS1, RIMS2, RIOK1, RIPK2, RIPOR2, RNF103, RNF123, RNF208, RNF217, RNF220, RNF40, RNF5, RNGTT, RNPC3, ROS1, RPA4, RPGRIP1L, RPRD2, RPS6KA6, RPS6KC1, RPS6KL1, RSPH14, RSPH4A, RTN3, RUNDC3B, RUNX1T1, RXFP2, RXFP3, RYR1, RYR3, SAGE1, SALL1, SAMD9, SART3, SCARA3, SEC14L2, SEC24B, SEH1L, SEPTIN8, SERPINA4, SESN2, SETBP1, SGSM1, SH3PXD2B, SHC1, SHISA2, SHISAL2B, SHROOM3, SHTN1, SI, SIGLECL1, SIPA1, SLA, SLC16A7, SLC1A3, SLC26A3, SLC26A6, SLC26A7, SLC28A1, SLC2A2, SLC35F3, SLC36A4, SLC38A2, SLC44A4, SLC47A2, SLC4A1, SLC67A2, SLC7A4, SLC9A1, SLC9A7, SLCO1B3, SLCO1C1, SLITRK4, SLITRK6, SMARCA2, SMCHD1, SMOC1, SMPX, SMYD5, SNX13, SNX20, SOBP, SON, SP1, SP140, SP3, SPAG17, SPARCL1, SPATA13, SPATA31D1, SPEF1, SPEG, SPIB, SPON2, SPRTN, SPTB, SPTBN1, SPTLC3, SRRM1, SRRM2, SSX7, STK17B, STK31, STK36, STPG2, STRADB, SUN2, SUN5, SYNE2, SYT8, TAAR1, TAC3, TADA2A, TASOR, TBC1D15, TBC1D9, TBR1, TDRD6, TEAD1, TECPR1, TECTA, TEKT4, TELO2, TENM4, TET1, TEX47, TFIP11, TGFBR1, THBS3, TIAM1, TIGD3, TIGD6, TJP2, TLR3, TMC3, TMC5, TMCC2, TMEM132E, TMEM234, TMEM38B, TMEM67, TMEM8B, TNC, TP53, TPI1, TPSD1, TRAPPC11, TRDN, TRIM49C, TRIM56, TRIM60, TRIM64B, TRIO, TRO, TRPC6, TSC22D1, TSSC4, TTC27, TTC9, TTN, TTYH2, TUBA3E, TULP4, TUT4, U2AF2, UCKL1, UGGT2, UMOD, UNC13C, USH2A, USP42, UST, UTRN, VGF, VIRMA, VN1R1, VPS13B, VPS13C, VPS50, VRTN, VSIG1, VWA3B, VWDE, VWF, WDR33, WFS1, WRN, YJU2, ZC3H14, ZDHHC21, ZEB2, ZFHX4, ZFP64, ZFP91, ZFYVE16, ZKSCAN1, ZNF208, ZNF222, ZNF257, ZNF276, ZNF277, ZNF334, ZNF354C, ZNF426, ZNF473, ZNF503, ZNF525, ZNF559, ZNF628, ZNF630, ZNF655, ZNF70, ZNF716, ZNF726, ZNF749, ZNF785, ZNF808, ZNF83, ZNRF3, ZYX

Column: 12864_2021_7880_MOESM4_ESM.xlsx-Sheet1-Hugo_Symbol
Caption: Normal human colon cell line CCD-**1**  Additional file 4: Table S1. Mutation landscape of colon cancer cell HT29
Genes (553): ABCA8, ABCB1, ABCC9, ABRAXAS1, ACACB, ACAN, ACOT9, ACSM4, ADAMTS5, ADGRL1, ADGRL2, ADGRL3, ADIPOR1, AFG2A, AGBL1, AHNAK, ALAS1, ALKBH8, ALOX15, ALX1, ANKRD30B, ANKRD34C, ANKRD44, ANKRD60, APC, APOA4, ARFGEF3, ARHGAP4, ARHGAP6, ARHGEF6, ARHGEF7, ARID3B, ARMCX2, ARPC1A, ASIC4, ASMTL, ASTN1, ASXL3, ATG2A, ATP1A2, ATP1B2, ATP7B, ATP8A2, ATP8B2, AUTS2, B3GAT1, BAAT, BAZ2A, BCL9L, BFAR, BFSP2, BHLHE22, BLTP3A, BMP3, BOLL, BPI, BPIFB4, BRAF, BRD3, BRSK2, C16orf96, C19orf18, C1orf87, C2CD4C, C2CD5, C2orf78, CA11, CABP7, CACTIN, CALN1, CAMTA1, CAPN15, CAPRIN1, CARMIL2, CASP8, CATSPERT, CBR1, CBX6, CCDC110, CCDC117, CCDC120, CCDC172, CD109, CD200R1, CD36, CDC23, CDC42BPB, CDH10, CDH12, CDH23, CDKL5, CEP68, CFAP57, CFAP70, CHD6, CHD9, CHST3, CHUK, CILP2, CNNM1, COL6A6, CRABP2, CRB2, CRYBG3, CSF2RA, CSMD2, CSN3, CSTF1, CUX2, CWH43, CYB5R4, CYP11A1, CZIB, DAG1, DCAF7, DCXR, DDIAS, DENND2B, DENND2D, DHRS1, DISP1, DLD, DMD, DMGDH, DNAAF2, DNAH2, DNAH5, DNAH9, DNAJB2, DNHD1, DNMBP, DRAXIN, DRC11, DSP, DYRK3, DZIP1L, E2F1, EDNRB, EGR2, ELAPOR2, ENPP6, EPB41L3, EPHA2, EPHA8, EPHB1, EPHB4, EPPK1, EPRS1, ESRP2, ETV3, ETV6, F13B, FAM120B, FAM133A, FAM181A, FAM187A, FAM47C, FANCM, FASTKD5, FAT4, FAXDC2, FBRSL1, FBXO40, FCAR, FGA, FGB, FGF4, FLG, FMN2, FOXC2, FOXN4, FOXP3, FPR3, FREM2, FSD2, FSTL4, FYB2, FYCO1, G2E3, GAGE10, GATAD1, GC, GGT1, GGT7, GHR, GJA10, GLB1L, GLOD5, GNAI2, GNB1, GOLGA5, GOLGA6L2, GPR158, GPR26, GPR88, GRIK1, GRIN2C, GRIN3B, GTF3C6, GTPBP4, GUF1, H2BC26, H3C4, HACD2, HAO1, HDAC4, HEPACAM, HEPHL1, HLCS, HOXC6, HOXD10, HOXD8, HPS4, HS3ST3A1, HSD17B12, HSP90AA1, HSPA9, HSPB1, HUWE1, IFIH1, IGFN1, IGSF9, IPO8, IRF2BP2, IRGQ, IRS2, IRX4, ITGA7, ITGA9, ITGBL1, ITIH3, ITPRIPL1, ITSN1, JPH3, KAT6B, KCNJ9, KCNK3, KCNN3, KCNQ2, KDM3A, KIAA1549, KIAA1586, KIF18A, KIF1B, KIF26B, KIF2B, KLF5, KMT2C, KMT2D, KRT7, KRT85, KRT9, LAMA3, LDOC1, LENG8, LFNG, LHX9, LIPN, LMLN, LRIG2, LRIT2, LRP5, LRRC4C, LRRC7, LRRC9, LURAP1L, LUZP2, LYZL1, MACO1, MAGEB3, MAGEB4, MALSU1, MAML3, MAP10, MAP7D1, MAP7D2, MATK, MATR3, MCM2, MCM7, MCRS1, MED24, MEF2C, MEP1B, METTL17, MINDY3, MMP13, MMP9, MST1R, MT-CO3, MT-ND4, MT-ND5, MTBP, MTUS2, MUC16, MUC17, MUC19, MX1, MXRA5, MXRA8, MYBPC2, MYH6, MYO1D, MYO1E, MYO9B, MYOM1, NAE1, NBEAL2, NCK1, NCKAP5, NDUFA9, NDUFS1, NEB, NEFM, NFE2L3, NHS, NID2, NKD2, NLRP12, NMI, NOBOX, NOS1, NOS3, NPC1L1, NPIPA5, NRG1, NUCB1, NUP205, ODAD2, OFD1, OPRL1, OR1S1, OR2D2, OR3A1, OR5D18, OR5F1, OR6B2, OR6N2, OR8B12, OR8B3, OR8I2, OR9Q1, OSR1, PACRG, PARD3, PASD1, PAX4, PCDH10, PCDH12, PCDHA7, PCDHAC1, PCDHB10, PCDHB12, PCGF6, PCSK4, PCSK7, PDE1B, PDZD2, PEX12, PGAP4, PGM2, PIEZO1, PIK3CA, PJA1, PKLR, PLEKHG1, PLXNA4, PMFBP1, POLN, POLQ, POU2AF1, POU5F1, PPFIA2, PPP2R5C, PPP6R1, PRAMEF12, PRKCE, PRKCI, PRKDC, PROM2, PRRT3, PSAP, PTCHD4, PTPRG, PTPRM, PXK, PZP, RASGRP4, RBM23, RBMXL3, RBPMS2, REM2, RERGL, RFX7, RGSL1, RHBG, RHNO1, RHO, RNF212, RNFT2, RPL8, RUSC1, SACK1A, SACS, SALL4, SAMD4A, SAMD9L, SANBR, SATB2, SCAF11, SCAF4, SCD, SCN10A, SCN1A, SCNN1D, SDHA, SDK1, SEMA4B, SEMA5B, SEMA7A, SENP5, SEPTIN5, SERINC3, SERPINA7, SFMBT2, SFTPB, SH3TC1, SHANK3, SHLD2, SIGLEC5, SIN3A, SIX1, SKIC2, SKOR2, SLC12A1, SLC13A1, SLC24A2, SLC26A4, SLC34A1, SLC39A10, SLC39A12, SLFN11, SMAD4, SMAGP, SMO, SMPD2, SNCAIP, SOX17, SOX18, SPATA16, SPATC1, SPEG, SPEN, SPG11, SPON2, SRL, SSTR3, STARD3NL, SUSD2, SVIL, SYNE1, SYPL1, TANGO6, TASL, TBC1D3, TCHHL1, TDRD15, TECTA, TEX261, TFCP2, TGFB1I1, TGIF2LX, TGM6, TIGIT, TKTL2, TLE6, TLL1, TMCC3, TMED2, TMEM132E, TMEM184C, TMEM81, TMEM8B, TNFRSF10A, TOB1, TP53, TP63, TRIM24, TRIM68, TRIO, TRPC4, TTC14, TTC17, TTN, TUBB8, UBA3, UBASH3A, UFC1, UFM1, UGT1A9, USH1C, USH2A, USP12, USP29, USP42, USP8, UTP20, UTP25, UVSSA, VAV1, VCAN, VDAC1, VMA22, VPS53, VSTM1, WDR17, WDR72, WDR76, WDR87, WRN, XAB2, XKR7, XYLT1, YIPF3, YJU2B, YTHDF1, ZBED8, ZBTB9, ZFHX3, ZFP14, ZFP36L2, ZKSCAN1, ZNF101, ZNF207, ZNF253, ZNF282, ZNF317, ZNF35, ZNF407, ZNF423, ZNF433, ZNF485, ZNF546, ZNF606, ZNF774, ZNF780B, ZNF804A, ZNF827, ZP2, ZSCAN29, ZSWIM9, ZXDB, ZZEF1
